Gene lists read by software from the paper's tables and supplementary files (Rummagene). Names were converted to human gene symbols, whatever the organism studied; row order is not kept.

Genes (14): BICC1, CLTC, DLG4, EHMT1, FAM111B, FGFR2, GNAI1, GRIN2A, KCND2, KMT2D, NALCN, PI4KA, TPM2, TUBB8
Column: 40246_2024_Article_604.nxml-Table_1-Gene_symbol; 40246_2024_604_MOESM1_ESM.xlsx-Table_S2-Unnamed_11

Genes (34): AGL, ARID1B, ATP1A3, CDKL5, CHD7, CNGB1, CTNNB1, DES, EP300, FBXO11, GMPPB, GNB1, HNRNPH2, KCNC1, KIF1A, KMT2C, MECP2, MSN, MSTO1, NAA10, NPC1, NSD1, PCGF2, POLR2A, RLIM, SELENON, SMAD4, SORD, SRP54, STXBP1, UBA5, UBTF, WDR45, WFS1
Column: 40246_2024_604_MOESM1_ESM.xlsx-Table_S1-Unnamed_9

Genes (6): GMPPB, MSTO1, NPC1, SELENON, UBA5, WFS1
Column: 40246_2024_604_MOESM1_ESM.xlsx-Table_S1-Unnamed_19

Genes (8): ASNS, FRY, KCNH8, KLHL13, MRPL54, TCF4, THAP12, TPPP
Column: 40246_2024_604_MOESM1_ESM.xlsx-Table_S3-Unnamed_11

Paper: PMC11057178
